Source: Rummagene, which extracts columns of genes from supplementary tables. Genes are given as human symbols even where the study used another organism, and not in the table's order.

Genes (161): CCDC148, C6orf58, RIT2, ZNF461, IRF3, GPR176, RYR3, KLHL13, NLGN1, SPG21, BCO2, MAPK10, CST9, TRAK1, CLEC20A, EXT1, MTPAP, BRAF, ZSCAN2, CXADR, SLCO2B1, PDZRN4, GRM7, ATP8A2, SBF2, TBC1D22A, ZPBP2, PAX5, POLD4, DNAH14, AP2B1, CARD18, PPP1R9A, TMEM196, NEGR1, OSBPL2, DPY19L4, BACH2, LRP6, FARS2, CNTNAP5, CYP7B1, SPAG9, VRK2, KCNF1, SORCS2, DBI, FAM13B, CTNNA3, MROH1, ZNF407, SPON1, DIP2C, CCDC15, MAGI2, TRIOBP, ARHGAP11A, HEATR4, LRRC41, MS4A2, PLEKHA2, ZFYVE16, RIMS1, NRXN1, AK5, GALP, CMTR1, PLEKHH2, CDK5RAP2, AGBL1, KIAA1328, TSC22D3, NRG3, FAM120A, LAMA2, ASB12, MFSD11, ZNF521, CDK19, CDH4, ZBTB40, ARHGAP18, SORCS1, RD3L, SOX6, SPIDR, MRPL42, ARMC9, TMEM132D, IP6K2, CPXM2, PLEKHG7, IFIH1, CALN1, RBPMS, CPQ, TRPM8, SCN9A, KHDRBS2, NPR3, PLXDC2, SBK1, LRBA, USP46, PRKCE, TAFA1, LARP6, NAV3, STK39, LRRC4C, SOX5, ASTN2, ZNF682, TACC1, DTNA, RIN2, SHANK2, HDAC9, PLXNA4, MCM3, ATP2B3, FAM168A, DCC, PDIA2, TIGD4, FLRT1, RHOBTB3, CNTNAP2, DNAH6, ATF7IP, SPRED2, TVP23C-CDRT4, DPYD, CDS1, FRMPD3, COPB1, LSAMP, PLCL1, RRAGD, ZBBX, RBM47, GRIA2, CRTC3, PLPP3, STX11, GFOD1, RAPH1, MGMT, CTNNA2, C3orf52, ZFP28, KALRN, SEM1, TSPAN32, ADCY2, ANXA4, BTN3A3, GAREM1, DGKB, BICRAL, POLD1
Column: 13023_2025_3938_MOESM1_ESM.xlsx-Suppl_Table_3-Unnamed_4

Genes (17): PIEZO1, LMX1B, PLD5, FTO, FAT4, PLEC, FLII, PBX1, BCL9, MDGA2, CDH23, BNC2, ARHGAP15, TENM2, PHF3, ZSWIM6, NPAS3
Column: 13023_2025_3938_MOESM1_ESM.xlsx-Suppl_Table_5-Unnamed_4

Genes (79): ASB3, SERPINE2, MAST4, MAGEL2, FAM199X, PDILT, TBX2, OTOG, PLCXD3, RAI1, AKR1C8, DST, FRAS1, ZNF83, ZFHX4, NPAP1, KMT2B, HROB, PRMT2IP, VSX1, ZNF44, HLA-DQA1, PDE11A, SYNE1, GAGE12G, AFDN, ERCC6, NALF2, CD300LF, PHOX2B, GRIN3B, SNRPN, WDFY4, CD36, RIF1, LIPE, AKAP13, OCRL, HTR1A, KIF7, FCF1, CCT4, ZP4, CD5, CLDN23, POLE, NSD1, BDNF, SACS, RNPEP, PCF11, NEK7, ZSCAN1, DMXL2, MAPKAPK5, HLA-C, SLC4A7, RELN, EYS, HCRT, PPP1R16B, VPS8, PIK3R3, TAF1, HCRTR2, CATSPERT, SULT1C2, DNAH11, ASCL1, SRMS, DOCK8, GPR107, OTP, ARNT2, FRY, SPEG, MKRN3, USP17L1, SPTBN5
Column: 13023_2025_3938_MOESM1_ESM.xlsx-Suppl_Table_7-Supplementary_Table_7_Previously_described_possible_candidate_genes

Genes (14): NEK7, OTOG, ASCL1, RAI1, POLE, TAF1, RELN, LIPE, EYS, ZFHX4, MAST4, BDNF, AKAP13, KIF7
Column: 13023_2025_3938_MOESM1_ESM.xlsx-Suppl_Table_8-Unnamed_4

Genes (61): SLC29A2, BGLAP, TVP23A, VSIG4, RGS2, SNX1, LRRIQ3, DNAH6, ABHD4, SEPTIN12, JMJD7, ARHGEF16, DNAJC1, NYNRIN, MTNR1B, ABCC3, MYH4, PSMC5, TOX3, MYO5C, MTPAP, ANO8, CDH23, BCAS2, TRPM3, SMAD6, DYSF, NSMAF, PLD2, NPHP3, IFT52, MICAL2, PADI3, MICAL1, ABRAXAS1, TRIM60, HAT1, PIEZO1, POLE, CPNE3, HSF2BP, FN1, SBF2, C11orf65, ANGEL2, XRCC2, HRNR, VWA5B1, GCC2, C1orf167, ESPN, C12orf56, LEKR1, NOL6, NIBAN1, ALS2, GPD1, PCDHGA10, EYA2, FLII, TRIM34
Column: 13023_2025_3938_MOESM1_ESM.xlsx-Suppl_Table_9-Unnamed_4

Paper: PMC12333276
